Paper: PMC5520337
Source: Rummagene, which extracts columns of genes from supplementary tables. Genes are given as human symbols even where the study used another organism, and not in the table's order.

Column: 12867_2017_96_MOESM2_ESM.xlsx-Sheet1-Unnamed_1
Caption: for this screen of 96 ASEs in five cell lines (termed Array-96) demonstrated that **2**  Additional file 2. http://rnomics.med.usherbrooke.ca/palace?purl=data/related/1811. Array-96--RBM10 Knockdowns in MCF-7, MDA-MB-231, SKOV-3, OVCAR-3 and PC-3
Genes (91): AFF3, AGR3, AKAP13, AKIP1, APAF1, APP, ATG5, AXIN1, AXL, BCAS1, BCL2L1, BCL2L11, BCL2L12, BMP4, BTC, CADM1, CAPN3, CASP9, CCL4, CCNE1, CD40, CEP43, CHEK2, CLIP1, CTNNA1, DBF4B, DDR1, DNMT3B, DSC3, ECT2, F3, FANCA, FANCL, FAS, FASTK, FGFR1, FGFR2, FGFR4, FN1, GATA3, GNB3, GOLM2, GPR137, HMGA1, HMMR, HNRNPAB, HSCB, INSR, KITLG, LGALS9, LIG3, LIG4, MAPT, MCL1, MYO18A, NLRP1, NOTCH3, NRG1, NUP98, OPA1, PAXIP1, PCSK6, PIDD1, PLD1, POLB, POLI, POLM, PPP3CB, PTK2, PTK2B, PTPN13, PTPRB, RAD52, RUNX2, SDCCAG8, SHC1, SHMT1, SLIT2, SMG7, SPP1, SRP19, STIM1, SYK, SYNE2, TLK1, TNFRSF10B, TOPBP1, TRAF3, TSSC4, TUBA4A, UTRN
